Paper: PMC6378197
Source: Rummagene, which extracts columns of genes from supplementary tables. Genes are given as human symbols even where the study used another organism, and not in the table's order.

Column: JCMM-23-2207-s001.docx-0-Gene
Caption: Click here for additional data file
Genes (5): GAPDH, ICAM1, MMP9, RPS15A, VCAM1
